Paper: PMC13654940 (part 2 of 3)
Source: Rummagene, which extracts columns of genes from supplementary tables. Genes are given as human symbols even where the study used another organism, and not in the table's order.

Column: 42003_2026_10190_MOESM5_ESM.xlsx-brain_SN_SynGO-gene_hgnc_id; 42003_2026_10190_MOESM5_ESM.xlsx-brain_SN_SynGO-gene_hgnc_id_1
Genes (1355): AAK1, ABHD17A, ABHD17B, ABHD17C, ABHD6, ABI1, ABI2, ABI3, ABL1, ABLIM1, ABLIM3, ABR, ACAN, ACHE, ACTB, ACTBL2, ACTG1, ACTN1, ACTN2, ACTN4, ACTR2, ACTR3, ADAM10, ADAM22, ADAM23, ADCY1, ADCY8, ADCYAP1, ADD1, ADD2, ADGRA1, ADGRB1, ADGRB2, ADGRB3, ADGRL1, ADGRL3, ADORA1, ADORA2A, ADRA2A, ADRB1, AFDN, AGAP1, AGAP2, AGO2, AGRN, AKAP1, AKAP12, AKAP5, AKAP7, AKAP9, AKR1A1, AKT1, ALDOC, ALK, ALS2, AMOT, AMPH, ANK3, ANKS1B, ANO1, ANO2, ANO6, ANP32E, ANXA1, ANXA5, AP1B1, AP1G1, AP1M1, AP1S1, AP1S2, AP2A1, AP2A2, AP2B1, AP2M1, AP2S1, AP3B2, AP3D1, AP3M1, AP3M2, AP3S1, AP3S2, APBA1, APBA2, APBB1, APH1A, APLP2, APOA4, APOE, APP, APPL1, ARC, ARF1, ARF4, ARF6, ARFGAP1, ARFGAP3, ARFGEF2, ARHGAP12, ARHGAP22, ARHGAP32, ARHGAP33, ARHGAP39, ARHGAP44, ARHGDIA, ARHGEF2, ARHGEF7, ARHGEF9, ARL6IP5, ARL8A, ARL8B, ARPC1A, ARPC2, ARPC3, ARPC5, ARPC5L, ARRB1, ARRB2, ASAP1, ASIC1, ASIC2, ATAD1, ATG16L1, ATG5, ATG7, ATG9A, ATM, ATP1A3, ATP2B1, ATP2B2, ATP2B4, ATP6AP1, ATP6AP2, ATP6V0A1, ATP6V0C, ATP6V0D1, ATP6V1A, ATP6V1B1, ATP6V1B2, ATP6V1C1, ATP6V1D, ATP6V1E1, ATP6V1F, ATP6V1G1, ATP6V1G2, ATP6V1H, ATP8A1, AVP, BACE1, BAIAP2, BAIAP3, BCAN, BCAS1, BCL11A, BCL2L1, BCR, BDNF, BEGAIN, BIN1, BLOC1S1, BLTP1, BRAF, BRINP1, BRSK1, BSN, BTBD8, BTBD9, C1QA, C1QB, C1QC, C1QL3, C9orf72, CABP1, CACNA1A, CACNA1B, CACNA1C, CACNA1D, CACNA2D1, CACNA2D2, CACNA2D3, CACNB1, CACNB2, CACNB4, CACNG2, CACNG3, CACNG4, CACNG5, CACNG7, CADM1, CADM2, CADM3, CADM4, CADPS, CADPS2, CALB1, CALB2, CALCRL, CALM2, CALR, CALY, CAMK1, CAMK2A, CAMK2B, CAMK2D, CAMK2G, CAMKV, CANX, CAP1, CAP2, CAPN1, CAPN2, CAPRIN1, CAPZB, CARMIL3, CASK, CASKIN1, CASP3, CASR, CBLB, CBLN1, CBLN2, CBLN3, CBLN4, CC2D1A, CCK, CD2AP, CD44, CD47, CDC42, CDH10, CDH11, CDH13, CDH2, CDH6, CDH8, CDK16, CDK5, CDK5R1, CDK5R2, CDKL5, CELSR3, CFL1, CHD4, CHMP2B, CHMP4B, CHRM1, CHRM2, CHRM3, CHRM4, CHRNA4, CHRNA7, CHRNB2, CHRNB3, CLASP2, CLCN3, CLMP, CLPTM1, CLSTN1, CLSTN2, CLSTN3, CLTB, CLTC, CLU, CNIH2, CNIH3, CNKSR2, CNN3, CNNM2, CNR1, CNRIP1, CNTN1, CNTN2, CNTN5, CNTN6, CNTNAP1, CNTNAP2, CNTNAP4, COMT, CORO1A, CORO1B, CPEB3, CPEB4, CPLX1, CPLX2, CPLX3, CPNE4, CPNE6, CPNE7, CPSF2, CPT1C, CRELD1, CRH, CRHR1, CRIPT, CRK, CRKL, CRMP1, CRTAC1, CRTC1, CSNK2B, CSPG5, CTBP1, CTBP2, CTNNA2, CTNNB1, CTNND1, CTNND2, CTSD, CTTN, CTTNBP2, CUL3, CXADR, CYFIP1, CYFIP2, CYLD, CYTH1, CYTH2, DAAM1, DAB1, DAG1, DAGLA, DAPK1, DBN1, DBNL, DCC, DCLK1, DCX, DDN, DDX3X, DGCR8, DGKB, DGKE, DGKI, DGKQ, DGKZ, DIAPH1, DIP2A, DIXDC1, DLG1, DLG2, DLG3, DLG4, DLG5, DLGAP1, DLGAP2, DLGAP3, DLGAP4, DMD, DMTN, DMXL2, DNAJB1, DNAJC5, DNAJC6, DNM1, DNM1L, DNM2, DNM3, DNMBP, DOC2A, DOC2B, DOCK1, DOCK10, DOCK4, DPP6, DPYSL2, DPYSL3, DPYSL5, DRD1, DROSHA, DRP2, DSTN, DTNB, DVL1, DVL3, DYNLL2, EEA1, EEF1A1, EEF1A2, EEF1D, EEF2, EFNB1, EFNB2, EFNB3, EFR3A, EGFR, EGLN1, EHD1, EIF1AX, EIF2B2, EIF2S1, EIF2S2, EIF3A, EIF3B, EIF3D, EIF3E, EIF3F, EIF3I, EIF3L, EIF4A3, EIF4B, EIF4E, EIF4G1, EIF4G2, EIF4G3, EIF5, EIF5A, EIF5B, EIF6, ELAVL1, ELAVL2, ELAVL4, ELFN1, ELFN2, ELMO1, ELMOD1, ENAH, EPB41L1, EPB41L3, EPHA4, EPHA7, EPHB1, EPHB2, EPN1, EPN2, EPS15, EPS15L1, EPS8, ERBB2, ERBB4, ERBIN, ERC1, ERC2, EXOC2, EXOC3, EXOC4, EXOC7, EZR, FAAH, FABP5, FAM107A, FAM171B, FAM81A, FARP1, FBXL20, FBXO2, FBXO45, FCHO1, FCHO2, FEZ1, FGA, FGB, FGFR1, FGG, FKBP1A, FLNA, FLOT1, FLOT2, FLRT2, FLRT3, FMNL2, FRMPD4, FRRS1L, FUBP1, FUS, FXR1, FXYD6, FYN, FZD1, FZD3, GABARAP, GABBR1, GABBR2, GABRA1, GABRA2, GABRA3, GABRA4, GABRA5, GABRA6, GABRB1, GABRB2, GABRB3, GABRD, GABRG2, GABRG3, GAD1, GAD2, GAP43, GAPDH, GDA, GDI1, GDI2, GIPC1, GIT1, GIT2, GLRA1, GLRA2, GLRA3, GLRB, GNA11, GNA13, GNAI1, GNAI2, GNAL, GNAO1, GNAQ, GNAS, GNAZ, GNB1, GNB2, GNB4, GNB5, GNG12, GNG13, GNG2, GNG3, GNG4, GNG7, GPC1, GPC4, GPC6, GPHN, GPM6A, GPR151, GPR158, GPSM2, GRB2, GRIA1, GRIA3, GRIA4, GRID1, GRID2, GRID2IP, GRIK2, GRIK3, GRIK4, GRIK5, GRIN1, GRIN2A, GRIN2B, GRIN2D, GRIN3A, GRIP1, GRIPAP1, GRK2, GRK3, GRM1, GRM2, GRM3, GRM4, GRM5, GRM7, GRM8, GRN, GRP, GSG1L, GSK3B, GUCY1A1, GUCY1B1, HABP4, HAP1, HAPLN1, HCN1, HCRT, HIP1, HIP1R, HNRNPA0, HNRNPA1, HNRNPA2B1, HNRNPA3, HNRNPAB, HNRNPD, HNRNPF, HNRNPH1, HNRNPH2, HNRNPK, HNRNPL, HNRNPLL, HNRNPM, HNRNPU, HNRNPUL1, HNRNPUL2, HOMER1, HOMER2, HOMER3, HPCA, HRAS, HSP90AA1, HSPA8, HTR1A, HTR2A, ICAM5, IGF1R, IGSF11, IGSF21, IGSF8, IL1RAP, INA, INPP4A, IQGAP1, IQSEC1, IQSEC2, IQSEC3, ITGA2, ITGA3, ITGA5, ITGB1, ITGB3, ITGB4, ITGB5, ITPKA, ITPR1, ITPR3, ITSN1, JAK2, KALRN, KCNA1, KCNA2, KCNA3, KCNA4, KCNAB2, KCNB1, KCNC1, KCNC2, KCNC3, KCNC4, KCND2, KCND3, KCNH1, KCNJ11, KCNJ2, KCNJ3, KCNJ6, KCNJ9, KCNK1, KCNK2, KCNMA1, KCNMB4, KCNN2, KCNQ2, KCNQ3, KCNQ5, KCNT1, KCTD12, KCTD16, KCTD8, KIF1B, KIF21A, KIF21B, KIF2A, KIF3A, KIF3B, KIF5A, KIF5B, KIF5C, KIFAP3, KPNA1, KPNA2, LAMA2, LAMA4, LAMA5, LAMB2, LAMP1, LAMP5, LASP1, LATS1, LGI1, LHFPL4, LIMK1, LIN7A, LIN7B, LIN7C, LINGO1, LINGO2, LMAN1, LPAR1, LRFN1, LRFN2, LRFN3, LRFN4, LRFN5, LRP1, LRP4, LRP8, LRRC4, LRRC4B, LRRC4C, LRRC7, LRRK2, LRRTM1, LRRTM2, LRRTM3, LRRTM4, LYN, LZTS1, LZTS3, MADD, MAGI1, MAGI2, MAGI3, MAL2, MAP1A, MAP1B, MAP1LC3A, MAP1LC3B, MAP2, MAP2K1, MAPK1, MAPK10, MAPK14, MAPK3, MAPK8, MAPK9, MARCKS, MARCKSL1, MARK1, MARK2, MCTP1, MDGA1, MDGA2, MECP2, MGLL, MIB1, MIB2, MINK1, MKLN1, MLF2, MOB4, MPDZ, MPP1, MPP2, MRTFA, MRTFB, MTOR, MYH10, MYLK, MYO5A, MYO6, MYO9A, NAE1, NAPA, NAPB, NAPEPLD, NAPG, NBEA, NCAM1, NCAM2, NCAN, NCDN, NCKAP1, NCKIPSD, NCS1, NCSTN, NECAB2, NECAP1, NECTIN1, NECTIN3, NEDD4, NEDD4L, NEDD8, NEFH, NEFL, NEFM, NEGR1, NEO1, NETO1, NETO2, NF1, NGDN, NGEF, NGFR, NLGN1, NLGN2, NLGN3, NOS1, NOS1AP, NOTCH1, NOTCH2, NPTN, NPTX1, NPTX2, NPY, NPY1R, NR3C1, NRCAM, NRG3, NRGN, NRN1, NRP1, NRP2, NRXN1, NRXN2, NRXN3, NSF, NSG1, NSG2, NSMF, NTM, NTN1, NTNG1, NTNG2, NTRK2, NTRK3, NUDT3, NUMB, NUMBL, NWD2, NXPH1, OGT, OLFM1, OLFM2, OPHN1, OPRM1, OSBPL2, OTOF, OXT, P2RX7, P2RY1, PABPC1, PACSIN1, PACSIN2, PAFAH1B1, PAK2, PAK3, PAK5, PAK6, PALM, PARK7, PARN, PCBP1, PCBP2, PCDH8, PCLO, PDE10A, PDE4A, PDLIM4, PDLIM5, PDXP, PENK, PFN1, PFN2, PGRMC2, PHACTR1, PHB1, PHB2, PHF24, PI4K2A, PIAS1, PICALM, PIK3C3, PIN1, PIP5K1C, PJA2, PLAT, PLCB1, PLCB2, PLCB3, PLCG1, PLCXD3, PLEKHG5, PLG, PLK2, PLPPR4, PLS3, PLXNA1, PLXNA4, PLXNB1, PLXNC1, PLXND1, PNKD, PORCN, PPA2, PPFIA2, PPFIA3, PPFIBP2, PPM1H, PPP1CA, PPP1CC, PPP1R1B, PPP1R9B, PPP2CA, PPP2R1A, PPP2R1B, PPP2R2A, PPP3CA, PPP3CB, PPP3CC, PPP3R1, PPT1, PRAF2, PRICKLE1, PRICKLE2, PRKACA, PRKAR1A, PRKAR1B, PRKAR2B, PRKCA, PRKCB, PRKCD, PRKCE, PRKCG, PRKCI, PRMT8, PRNP, PRR7, PRRT1, PRRT2, PRUNE2, PSD, PSD2, PSD3, PSEN2, PTEN, PTK2, PTK2B, PTN, PTPN1, PTPN23, PTPRA, PTPRD, PTPRF, PTPRN2, PTPRO, PTPRS, PTPRT, PTPRZ1, PUM2, PURA, PURG, QKI, RAB10, RAB11A, RAB11B, RAB11FIP5, RAB14, RAB18, RAB1A, RAB1B, RAB21, RAB26, RAB27B, RAB2A, RAB33B, RAB35, RAB3A, RAB3B, RAB3C, RAB4A, RAB4B, RAB5A, RAB5B, RAB5C, RAB6A, RAB6B, RAB7A, RAB8A, RAB8B, RABAC1, RABEP1, RABGEF1, RAC1, RAC3, RALA, RALBP1, RAMP1, RANBP6, RAP1A, RAP1B, RAP2A, RAPGEF2, RAPGEF4, RASGRF1, RASGRF2, RBMX, RDX, RELA, RELN, RGS12, RGS14, RGS4, RGS7, RGS7BP, RGS9, RHEB, RHOA, RHOB, RHOG, RIMBP2, RIMS1, RIMS2, RIMS3, RIMS4, RMDN3, RNF220, RNF34, ROCK1, ROCK2, ROGDI, RPH3A, RPL10, RPL11, RPL12, RPL13, RPL13A, RPL14, RPL15, RPL17, RPL18, RPL18A, RPL19, RPL21, RPL22, RPL23, RPL23A, RPL24, RPL26, RPL27, RPL27A, RPL28, RPL29, RPL3, RPL30, RPL31, RPL32, RPL34, RPL35, RPL35A, RPL36, RPL36A, RPL37A, RPL38, RPL4, RPL5, RPL6, RPL7, RPL7A, RPL8, RPL9, RPLP0, RPLP1, RPLP2, RPS10, RPS11, RPS12, RPS13, RPS14, RPS15, RPS15A, RPS16, RPS17, RPS18, RPS19, RPS2, RPS20, RPS21, RPS23, RPS24, RPS25, RPS26, RPS27A, RPS28, RPS3, RPS4X, RPS5, RPS6, RPS6KA1, RPS6KA4, RPS6KA5, RPS6KB1, RPS6KC1, RPS7, RPS8, RPS9, RPSA, RTN3, RTN4, RTN4R, S1PR1, S1PR5, SACM1L, SAMD4A, SARM1, SCAMP1, SCAMP5, SCG2, SCN1A, SCN2A, SCN8A, SCRIB, SCRN1, SDC2, SDCBP, SEC22B, SEMA3A, SEMA4B, SEMA4C, SEMA4D, SEMA4F, SEMA7A, SENP7, SEPTIN11, SEPTIN2, SEPTIN3, SEPTIN4, SEPTIN5, SEPTIN6, SEPTIN7, SEPTIN8, SEPTIN9, SEZ6L, SFPQ, SGIP1, SGTA, SH3GL1, SH3GL2, SH3GL3, SH3GLB2, SH3KBP1, SHANK1, SHANK2, SHANK3, SHARPIN, SHISA6, SHISA7, SHISA9, SIGMAR1, SIPA1L1, SIPA1L2, SIPA1L3, SIRT2, SKP1, SLC10A4, SLC12A5, SLC16A1, SLC16A7, SLC17A5, SLC17A6, SLC17A7, SLC17A8, SLC18A2, SLC1A1, SLC1A2, SLC1A6, SLC22A2, SLC24A2, SLC29A1, SLC2A3, SLC2A4, SLC30A1, SLC30A3, SLC32A1, SLC3A2, SLC4A8, SLC6A1, SLC6A11, SLC6A17, SLC6A2, SLC6A3, SLC6A4, SLC6A6, SLC6A7, SLC6A8, SLC6A9, SLC8A1, SLC8A2, SLC8A3, SLC9A6, SLIT2, SLITRK1, SLITRK2, SLITRK3, SLITRK4, SLITRK5, SNAP23, SNAP25, SNAP29, SNAP47, SNAP91, SNAPIN, SNCA, SNCB, SNPH, SNX1, SNX14, SNX16, SNX27, SNX4, SNX6, SNX9, SORCS3, SORT1, SOS1, SPARC, SPARCL1, SPTAN1, SPTBN1, SQSTM1, SRC, SRCIN1, SRGAP2, SRGAP3, SRPK2, SST, STAT3, STAU1, STAU2, STK38, STK38L, STON2, STRN, STRN3, STRN4, STX12, STX16, STX1A, STX1B, STX3, STX4, STX6, STXBP1, STXBP5, STXBP5L, SUMO1, SUMO2, SUMO3, SUSD4, SV2A, SV2B, SV2C, SVOP, SWAP70, SYN1, SYN2, SYN3, SYNCRIP, SYNDIG1, SYNE1, SYNGAP1, SYNGR1, SYNGR3, SYNJ2, SYNPO, SYNPR, SYP, SYPL1, SYT1, SYT10, SYT11, SYT12, SYT17, SYT2, SYT3, SYT4, SYT6, SYT7, SYT9, TAC1, TACR1, TAGLN3, TAMALIN, TANC1, TANC2, TAOK2, TBC1D24, TBC1D2B, TENM1, TENM4, TERF2, TFRC, THY1, TLN2, TMEM108, TMEM163, TMEM230, TMEM240, TMUB1, TNC, TNIK, TNK2, TNR, TPD52, TPRG1L, TRAF6, TRAPPC4, TRIM3, TRIM47, TRIM9, TRIO, TRPC5, TSC1, TSPAN7, TSPOAP1, TTYH1, TUBB, TUBB2B, TUFM, UBE2I, UBE2M, UBE2N, UBE2V1, UBE3A, UBE3B, UNC13A, UNC13B, UNC13C, USP14, USP46, USP5, USP8, USP9X, VAC14, VAMP1, VAMP2, VAMP3, VAMP4, VAMP7, VANGL2, VAPA, VASP, VCP, VCPIP1, VDAC1, VEZT, VGF, VLDLR, VPS11, VPS18, VPS26B, VPS29, VPS33B, VPS35, VPS45, VPS52, VTI1A, WASF1, WASF2, WASF3, WASL, WDR1, WDR7, WFS1, WLS, WNK1, WNT5A, WWC1, YBX1, YBX3, YES1, YWHAE, YWHAG, YWHAH, YWHAQ, YWHAZ, ZDHHC17, ZDHHC2, ZDHHC5, ZDHHC8

Column: 42003_2026_10190_MOESM5_ESM.xlsx-brain_SN_SynGO-gene_symbol; 42003_2026_10190_MOESM5_ESM.xlsx-brain_SN_SynGO-gene_symbol_1
Genes (1354): AAK1, ABHD17A, ABHD17B, ABHD17C, ABHD6, ABI1, ABI2, ABI3, ABL1, ABLIM1, ABLIM3, ABR, ACAN, ACHE, ACTB, ACTBL2, ACTG1, ACTN1, ACTN2, ACTN4, ACTR2, ACTR3, ADAM10, ADAM22, ADAM23, ADCY1, ADCY8, ADCYAP1, ADD1, ADD2, ADGRA1, ADGRB1, ADGRB2, ADGRB3, ADGRL1, ADGRL3, ADORA1, ADORA2A, ADRA2A, ADRB1, AFDN, AGAP1, AGAP2, AGO2, AGRN, AKAP1, AKAP12, AKAP5, AKAP7, AKAP9, AKR1A1, AKT1, ALDOC, ALK, ALS2, AMOT, AMPH, ANK3, ANKS1B, ANO1, ANO2, ANO6, ANP32E, ANXA1, ANXA5, AP1B1, AP1G1, AP1M1, AP1S1, AP1S2, AP2A1, AP2A2, AP2B1, AP2M1, AP2S1, AP3B2, AP3D1, AP3M1, AP3M2, AP3S1, AP3S2, APBA1, APBA2, APBB1, APH1A, APLP2, APOA4, APOE, APP, APPL1, ARC, ARF1, ARF4, ARF6, ARFGAP1, ARFGAP3, ARFGEF2, ARHGAP12, ARHGAP22, ARHGAP32, ARHGAP33, ARHGAP39, ARHGAP44, ARHGDIA, ARHGEF2, ARHGEF7, ARHGEF9, ARL6IP5, ARL8A, ARL8B, ARPC1A, ARPC2, ARPC3, ARPC5, ARPC5L, ARRB1, ARRB2, ASAP1, ASIC1, ASIC2, ATAD1, ATG16L1, ATG5, ATG7, ATG9A, ATM, ATP1A3, ATP2B1, ATP2B2, ATP2B4, ATP6AP1, ATP6AP2, ATP6V0A1, ATP6V0C, ATP6V0D1, ATP6V1A, ATP6V1B1, ATP6V1B2, ATP6V1C1, ATP6V1D, ATP6V1E1, ATP6V1F, ATP6V1G1, ATP6V1G2, ATP6V1H, ATP8A1, AVP, BACE1, BAIAP2, BAIAP3, BCAN, BCAS1, BCL11A, BCL2L1, BCR, BDNF, BEGAIN, BIN1, BLOC1S1, BLTP1, BRAF, BRINP1, BRSK1, BSN, BTBD8, BTBD9, C1QA, C1QB, C1QC, C1QL3, CABP1, CACNA1A, CACNA1B, CACNA1C, CACNA1D, CACNA2D1, CACNA2D2, CACNA2D3, CACNB1, CACNB2, CACNB4, CACNG2, CACNG3, CACNG4, CACNG5, CACNG7, CADM1, CADM2, CADM3, CADM4, CADPS, CADPS2, CALB1, CALB2, CALCRL, CALM2, CALR, CALY, CAMK1, CAMK2A, CAMK2B, CAMK2D, CAMK2G, CAMKV, CANX, CAP1, CAP2, CAPN1, CAPN2, CAPRIN1, CAPZB, CARMIL3, CASK, CASKIN1, CASP3, CASR, CBLB, CBLN1, CBLN2, CBLN3, CBLN4, CC2D1A, CCK, CD2AP, CD44, CD47, CDC42, CDH10, CDH11, CDH13, CDH2, CDH6, CDH8, CDK16, CDK5, CDK5R1, CDK5R2, CDKL5, CELSR3, CFL1, CHD4, CHMP2B, CHMP4B, CHRM1, CHRM2, CHRM3, CHRM4, CHRNA4, CHRNA7, CHRNB2, CHRNB3, CLASP2, CLCN3, CLMP, CLPTM1, CLSTN1, CLSTN2, CLSTN3, CLTB, CLTC, CLU, CNIH2, CNIH3, CNKSR2, CNN3, CNNM2, CNR1, CNRIP1, CNTN1, CNTN2, CNTN5, CNTN6, CNTNAP1, CNTNAP2, CNTNAP4, COMT, CORO1A, CORO1B, CPEB3, CPEB4, CPLX1, CPLX2, CPLX3, CPNE4, CPNE6, CPNE7, CPSF2, CPT1C, CRELD1, CRH, CRHR1, CRIPT, CRK, CRKL, CRMP1, CRTAC1, CRTC1, CSNK2B, CSPG5, CTBP1, CTBP2, CTNNA2, CTNNB1, CTNND1, CTNND2, CTSD, CTTN, CTTNBP2, CUL3, CXADR, CYFIP1, CYFIP2, CYLD, CYTH1, CYTH2, DAAM1, DAB1, DAG1, DAGLA, DAPK1, DBN1, DBNL, DCC, DCLK1, DCX, DDN, DDX3X, DGCR8, DGKB, DGKE, DGKI, DGKQ, DGKZ, DIAPH1, DIP2A, DIXDC1, DLG1, DLG2, DLG3, DLG4, DLG5, DLGAP1, DLGAP2, DLGAP3, DLGAP4, DMD, DMTN, DMXL2, DNAJB1, DNAJC5, DNAJC6, DNM1, DNM1L, DNM2, DNM3, DNMBP, DOC2A, DOC2B, DOCK1, DOCK10, DOCK4, DPP6, DPYSL2, DPYSL3, DPYSL5, DRD1, DROSHA, DRP2, DSTN, DTNB, DVL1, DVL3, DYNLL2, EEA1, EEF1A1, EEF1A2, EEF1D, EEF2, EFNB1, EFNB2, EFNB3, EFR3A, EGFR, EGLN1, EHD1, EIF1AX, EIF2B2, EIF2S1, EIF2S2, EIF3A, EIF3B, EIF3D, EIF3E, EIF3F, EIF3I, EIF3L, EIF4A3, EIF4B, EIF4E, EIF4G1, EIF4G2, EIF4G3, EIF5, EIF5A, EIF5B, EIF6, ELAVL1, ELAVL2, ELAVL4, ELFN1, ELFN2, ELMO1, ELMOD1, ENAH, EPB41L1, EPB41L3, EPHA4, EPHA7, EPHB1, EPHB2, EPN1, EPN2, EPS15, EPS15L1, EPS8, ERBB2, ERBB4, ERBIN, ERC1, ERC2, EXOC2, EXOC3, EXOC4, EXOC7, EZR, FAAH, FABP5, FAM107A, FAM171B, FAM81A, FARP1, FBXL20, FBXO2, FBXO45, FCHO1, FCHO2, FEZ1, FGA, FGB, FGFR1, FGG, FKBP1A, FLNA, FLOT1, FLOT2, FLRT2, FLRT3, FMNL2, FRMPD4, FRRS1L, FUBP1, FUS, FXR1, FXYD6, FYN, FZD1, FZD3, GABARAP, GABBR1, GABBR2, GABRA1, GABRA2, GABRA3, GABRA4, GABRA5, GABRA6, GABRB1, GABRB2, GABRB3, GABRD, GABRG2, GABRG3, GAD1, GAD2, GAP43, GAPDH, GDA, GDI1, GDI2, GIPC1, GIT1, GIT2, GLRA1, GLRA2, GLRA3, GLRB, GNA11, GNA13, GNAI1, GNAI2, GNAL, GNAO1, GNAQ, GNAS, GNAZ, GNB1, GNB2, GNB4, GNB5, GNG12, GNG13, GNG2, GNG3, GNG4, GNG7, GPC1, GPC4, GPC6, GPHN, GPM6A, GPR151, GPR158, GPSM2, GRB2, GRIA1, GRIA3, GRIA4, GRID1, GRID2, GRID2IP, GRIK2, GRIK3, GRIK4, GRIK5, GRIN1, GRIN2A, GRIN2B, GRIN2D, GRIN3A, GRIP1, GRIPAP1, GRK2, GRK3, GRM1, GRM2, GRM3, GRM4, GRM5, GRM7, GRM8, GRN, GRP, GSG1L, GSK3B, GUCY1A1, GUCY1B1, HABP4, HAP1, HAPLN1, HCN1, HCRT, HIP1, HIP1R, HNRNPA0, HNRNPA1, HNRNPA2B1, HNRNPA3, HNRNPAB, HNRNPD, HNRNPF, HNRNPH1, HNRNPH2, HNRNPK, HNRNPL, HNRNPLL, HNRNPM, HNRNPU, HNRNPUL1, HNRNPUL2, HOMER1, HOMER2, HOMER3, HPCA, HRAS, HSP90AA1, HSPA8, HTR1A, HTR2A, ICAM5, IGF1R, IGSF11, IGSF21, IGSF8, IL1RAP, INA, INPP4A, IQGAP1, IQSEC1, IQSEC2, IQSEC3, ITGA2, ITGA3, ITGA5, ITGB1, ITGB3, ITGB4, ITGB5, ITPKA, ITPR1, ITPR3, ITSN1, JAK2, KALRN, KCNA1, KCNA2, KCNA3, KCNA4, KCNAB2, KCNB1, KCNC1, KCNC2, KCNC3, KCNC4, KCND2, KCND3, KCNH1, KCNJ11, KCNJ2, KCNJ3, KCNJ6, KCNJ9, KCNK1, KCNK2, KCNMA1, KCNMB4, KCNN2, KCNQ2, KCNQ3, KCNQ5, KCNT1, KCTD12, KCTD16, KCTD8, KIF1B, KIF21A, KIF21B, KIF2A, KIF3A, KIF3B, KIF5A, KIF5B, KIF5C, KIFAP3, KPNA1, KPNA2, LAMA2, LAMA4, LAMA5, LAMB2, LAMP1, LAMP5, LASP1, LATS1, LGI1, LHFPL4, LIMK1, LIN7A, LIN7B, LIN7C, LINGO1, LINGO2, LMAN1, LPAR1, LRFN1, LRFN2, LRFN3, LRFN4, LRFN5, LRP1, LRP4, LRP8, LRRC4, LRRC4B, LRRC4C, LRRC7, LRRK2, LRRTM1, LRRTM2, LRRTM3, LRRTM4, LYN, LZTS1, LZTS3, MADD, MAGI1, MAGI2, MAGI3, MAL2, MAP1A, MAP1B, MAP1LC3A, MAP1LC3B, MAP2, MAP2K1, MAPK1, MAPK10, MAPK14, MAPK3, MAPK8, MAPK9, MARCKS, MARCKSL1, MARK1, MARK2, MCTP1, MDGA1, MDGA2, MECP2, MGLL, MIB1, MIB2, MINK1, MKLN1, MLF2, MOB4, MPDZ, MPP1, MPP2, MRTFA, MRTFB, MTOR, MYH10, MYLK, MYO5A, MYO6, MYO9A, NAE1, NAPA, NAPB, NAPEPLD, NAPG, NBEA, NCAM1, NCAM2, NCAN, NCDN, NCKAP1, NCKIPSD, NCS1, NCSTN, NECAB2, NECAP1, NECTIN1, NECTIN3, NEDD4, NEDD4L, NEDD8, NEFH, NEFL, NEFM, NEGR1, NEO1, NETO1, NETO2, NF1, NGDN, NGEF, NGFR, NLGN1, NLGN2, NLGN3, NOS1, NOS1AP, NOTCH1, NOTCH2, NPTN, NPTX1, NPTX2, NPY, NPY1R, NR3C1, NRCAM, NRG3, NRGN, NRN1, NRP1, NRP2, NRXN1, NRXN2, NRXN3, NSF, NSG1, NSG2, NSMF, NTM, NTN1, NTNG1, NTNG2, NTRK2, NTRK3, NUDT3, NUMB, NUMBL, NWD2, NXPH1, OGT, OLFM1, OLFM2, OPHN1, OPRM1, OSBPL2, OTOF, OXT, P2RX7, P2RY1, PABPC1, PACSIN1, PACSIN2, PAFAH1B1, PAK2, PAK3, PAK5, PAK6, PALM, PARK7, PARN, PCBP1, PCBP2, PCDH8, PCLO, PDE10A, PDE4A, PDLIM4, PDLIM5, PDXP, PENK, PFN1, PFN2, PGRMC2, PHACTR1, PHB1, PHB2, PHF24, PI4K2A, PIAS1, PICALM, PIK3C3, PIN1, PIP5K1C, PJA2, PLAT, PLCB1, PLCB2, PLCB3, PLCG1, PLCXD3, PLEKHG5, PLG, PLK2, PLPPR4, PLS3, PLXNA1, PLXNA4, PLXNB1, PLXNC1, PLXND1, PNKD, PORCN, PPA2, PPFIA2, PPFIA3, PPFIBP2, PPM1H, PPP1CA, PPP1CC, PPP1R1B, PPP1R9B, PPP2CA, PPP2R1A, PPP2R1B, PPP2R2A, PPP3CA, PPP3CB, PPP3CC, PPP3R1, PPT1, PRAF2, PRICKLE1, PRICKLE2, PRKACA, PRKAR1A, PRKAR1B, PRKAR2B, PRKCA, PRKCB, PRKCD, PRKCE, PRKCG, PRKCI, PRMT8, PRNP, PRR7, PRRT1, PRRT2, PRUNE2, PSD, PSD2, PSD3, PSEN2, PTEN, PTK2, PTK2B, PTN, PTPN1, PTPN23, PTPRA, PTPRD, PTPRF, PTPRN2, PTPRO, PTPRS, PTPRT, PTPRZ1, PUM2, PURA, PURG, QKI, RAB10, RAB11A, RAB11B, RAB11FIP5, RAB14, RAB18, RAB1A, RAB1B, RAB21, RAB26, RAB27B, RAB2A, RAB33B, RAB35, RAB3A, RAB3B, RAB3C, RAB4A, RAB4B, RAB5A, RAB5B, RAB5C, RAB6A, RAB6B, RAB7A, RAB8A, RAB8B, RABAC1, RABEP1, RABGEF1, RAC1, RAC3, RALA, RALBP1, RAMP1, RANBP6, RAP1A, RAP1B, RAP2A, RAPGEF2, RAPGEF4, RASGRF1, RASGRF2, RBMX, RDX, RELA, RELN, RGS12, RGS14, RGS4, RGS7, RGS7BP, RGS9, RHEB, RHOA, RHOB, RHOG, RIMBP2, RIMS1, RIMS2, RIMS3, RIMS4, RMDN3, RNF220, RNF34, ROCK1, ROCK2, ROGDI, RPH3A, RPL10, RPL11, RPL12, RPL13, RPL13A, RPL14, RPL15, RPL17, RPL18, RPL18A, RPL19, RPL21, RPL22, RPL23, RPL23A, RPL24, RPL26, RPL27, RPL27A, RPL28, RPL29, RPL3, RPL30, RPL31, RPL32, RPL34, RPL35, RPL35A, RPL36, RPL36A, RPL37A, RPL38, RPL4, RPL5, RPL6, RPL7, RPL7A, RPL8, RPL9, RPLP0, RPLP1, RPLP2, RPS10, RPS11, RPS12, RPS13, RPS14, RPS15, RPS15A, RPS16, RPS17, RPS18, RPS19, RPS2, RPS20, RPS21, RPS23, RPS24, RPS25, RPS26, RPS27A, RPS28, RPS3, RPS4X, RPS5, RPS6, RPS6KA1, RPS6KA4, RPS6KA5, RPS6KB1, RPS6KC1, RPS7, RPS8, RPS9, RPSA, RTN3, RTN4, RTN4R, S1PR1, S1PR5, SACM1L, SAMD4A, SARM1, SCAMP1, SCAMP5, SCG2, SCN1A, SCN2A, SCN8A, SCRIB, SCRN1, SDC2, SDCBP, SEC22B, SEMA3A, SEMA4B, SEMA4C, SEMA4D, SEMA4F, SEMA7A, SENP7, SEPTIN11, SEPTIN2, SEPTIN3, SEPTIN4, SEPTIN5, SEPTIN6, SEPTIN7, SEPTIN8, SEPTIN9, SEZ6L, SFPQ, SGIP1, SGTA, SH3GL1, SH3GL2, SH3GL3, SH3GLB2, SH3KBP1, SHANK1, SHANK2, SHANK3, SHARPIN, SHISA6, SHISA7, SHISA9, SIGMAR1, SIPA1L1, SIPA1L2, SIPA1L3, SIRT2, SKP1, SLC10A4, SLC12A5, SLC16A1, SLC16A7, SLC17A5, SLC17A6, SLC17A7, SLC17A8, SLC18A2, SLC1A1, SLC1A2, SLC1A6, SLC22A2, SLC24A2, SLC29A1, SLC2A3, SLC2A4, SLC30A1, SLC30A3, SLC32A1, SLC3A2, SLC4A8, SLC6A1, SLC6A11, SLC6A17, SLC6A2, SLC6A3, SLC6A4, SLC6A6, SLC6A7, SLC6A8, SLC6A9, SLC8A1, SLC8A2, SLC8A3, SLC9A6, SLIT2, SLITRK1, SLITRK2, SLITRK3, SLITRK4, SLITRK5, SNAP23, SNAP25, SNAP29, SNAP47, SNAP91, SNAPIN, SNCA, SNCB, SNPH, SNX1, SNX14, SNX16, SNX27, SNX4, SNX6, SNX9, SORCS3, SORT1, SOS1, SPARC, SPARCL1, SPTAN1, SPTBN1, SQSTM1, SRC, SRCIN1, SRGAP2, SRGAP3, SRPK2, SST, STAT3, STAU1, STAU2, STK38, STK38L, STON2, STRN, STRN3, STRN4, STX12, STX16, STX1A, STX1B, STX3, STX4, STX6, STXBP1, STXBP5, STXBP5L, SUMO1, SUMO2, SUMO3, SUSD4, SV2A, SV2B, SV2C, SVOP, SWAP70, SYN1, SYN2, SYN3, SYNCRIP, SYNDIG1, SYNE1, SYNGAP1, SYNGR1, SYNGR3, SYNJ2, SYNPO, SYNPR, SYP, SYPL1, SYT1, SYT10, SYT11, SYT12, SYT17, SYT2, SYT3, SYT4, SYT6, SYT7, SYT9, TAC1, TACR1, TAGLN3, TAMALIN, TANC1, TANC2, TAOK2, TBC1D24, TBC1D2B, TENM1, TENM4, TERF2, TFRC, THY1, TLN2, TMEM108, TMEM163, TMEM230, TMEM240, TMUB1, TNC, TNIK, TNK2, TNR, TPD52, TPRG1L, TRAF6, TRAPPC4, TRIM3, TRIM47, TRIM9, TRIO, TRPC5, TSC1, TSPAN7, TSPOAP1, TTYH1, TUBB, TUBB2B, TUFM, UBE2I, UBE2M, UBE2N, UBE2V1, UBE3A, UBE3B, UNC13A, UNC13B, UNC13C, USP14, USP46, USP5, USP8, USP9X, VAC14, VAMP1, VAMP2, VAMP3, VAMP4, VAMP7, VANGL2, VAPA, VASP, VCP, VCPIP1, VDAC1, VEZT, VGF, VLDLR, VPS11, VPS18, VPS26B, VPS29, VPS33B, VPS35, VPS45, VPS52, VTI1A, WASF1, WASF2, WASF3, WASL, WDR1, WDR7, WFS1, WLS, WNK1, WNT5A, WWC1, YBX1, YBX3, YES1, YWHAE, YWHAG, YWHAH, YWHAQ, YWHAZ, ZDHHC17, ZDHHC2, ZDHHC5, ZDHHC8
